Gene lists read by software from the paper's tables and supplementary files (Rummagene). Names were converted to human gene symbols, whatever the organism studied; row order is not kept.

Genes (5): CLDN3, CLDN4, CLDN5, CLDN1, CLDN2
Column: 232_2022_Article_251.nxml--Delta_Ct_SEM
Caption: variance (ANOVA) to determine the effect of claudin injection and water-injected controls, F (5, **4**)  Delta Ct and n-fold tjp1 expressionControlCLDN1CLDN2CLDN3CLDN4CLDN5

Paper: PMC9884258
